Paper: PMC3701709
Source: Rummagene, which extracts columns of genes from supplementary tables. Genes are given as human symbols even where the study used another organism, and not in the table's order.

Column: ppat.1003468.s004.docx-0-
Caption: analyses; median values, ranges and LODs for these analytes at baseline are presented in **Table S2**  Distribution of baseline concentrations of excluded analytes. (DOCX)  Click here for additional data file
Genes (6): EGF, IL13, IL2, IL5, MMP7, TNF

Column: ppat.1003468.s006.docx-0-Unnamed_1
Caption: trial in which they were participating. Near-identical results were obtained in this smaller cohort (**Table S4**)  Differences in inflammatory profile in PTB patients of African vs. Eurasian ancestry after completion of intensive-phase antimicrobial therapy: participants allocated to placebo arm only. (DOCX)  Click here for additional data file
Genes (5): CCL11, CCL2, CCL5, CXCL8, DBP
